Paper: PMC8213209
Source: Rummagene, which extracts columns of genes from supplementary tables. Genes are given as human symbols even where the study used another organism, and not in the table's order.

Column: Table_1.DOCX-0-Unnamed_0
Caption: and eleven (P1-P11) items, respectively. A sample of the questionnaire is available in the **Supplementary Material**  Click here for additional data file
Genes (13): C6, C2, C4A, C5, KRT1, ACKR2, C3, KRT3, DIO3, MAB21L3, SLC10A4, DIO2, C7
